Paper: PMC10160172 (part 3 of 3)
Gene lists read by software from the paper's tables and supplementary files (Rummagene). Names were converted to human gene symbols, whatever the organism studied; row order is not kept.

Column: 12975_2022_1038_MOESM5_ESM.xlsx-E_cell_PSND_vs_Control-Unnamed_6
Caption: PSD vs PSND for each cell type were tabulated (Fig. 1G and Supplementary Table **4**)  Supplementary file5 (XLSX 778 kb) Supplementary Table 4_ Full microarray DEG list
Genes (1457): ANKUB1 SPC24 MACROD1 ACTR1B CNTN6 PRAP1 RIOX2 SYT11 MYG1 JAKMIP3 ARHGEF35 ZNRF2 ARHGEF6 SPRYD4 C6orf132 PFKP NIPAL1 FFAR1 GPR34 IL20RB ZNF780A PPM1N TEDC2 SFN FBXO43 AKAP8 KDM5D C8orf74 TRPM1 EGR2 DKK3 SLC71A2 HTRA2 HSPE1 PDE6D MEN1 GSE1 FBP1 TAF6 BLVRB LRIF1 SLAMF6 EIF3D SNX4 APEX2 GFI1 NEK5 KSR1 TCAF1 CELF2 PCDH9 OR52L1 CDC7 HNF1A TIMD4 PCNA AFAP1L1 IL34 KIF25 HORMAD2 F9 NKX1-2 HOXD12 SPEF2 SPN ARHGAP17 GCK ITM2A SPATA21 SSC4D CASP2 GRIFIN NECTIN4 ODR4 SMPD3 DEFB108B PPP1R16A CLEC18C PLD3 RAB14 FARS2 ESPL1 OR10A6 LDB2 ADAM8 PBRM1 RALGDS SMDT1 SPDYE5 ZSCAN9 ALOX12B CHMP1A PPP6R3 BMPR1B COL28A1 PPARD SGCA DPYS PCBP4 MBNL2 ACVR1 ATXN1 PRXL2A NFATC2 GABPB2 SCD H1-5 CSNK1E ABHD16A RXFP2 KCNJ10 TAF11 RAB11A DPH2 ACACB ZNF384 TLR8 RAB40B PDE1A FHL1 OSTM1 ZNF507 SDK2 OR4K1 NFIA RSAD2 GNG12 KRTAP11-1 TRO SLC66A3 LTA4H ENO4 C11orf16 OR10G9 ZNF226 MPP7 ALOX12 HBS1L CIRSR SLC25A28 ATAD5 AP1G1 GBX1 TSPAN7 IGF2BP1 SCGB1C2 KLHDC4 PKNOX2 TEC L3MBTL3 MYOF ALOX15B SLC22A1 TPD52 ACER1 FBXL15 EPB41L1 HMGCL RNF217 FBXO38 EPG5 HYPK ZNF546 PAX9 PLEKHD1 KRTAP5-5 SIRT1 ARHGEF38 IMPDH1 ZNF516 FCHO1 DBNDD2 TTN ATG9A GLS SERPINB5 ZIM3 HROB PDCL3 TAFA2 TSC22D4 PTPRB USF3 IPO8 DNHD1 RNF220 CCNDBP1 DYDC1 GINM1 IL7 NUDT5 PRKCSH COA8 TPRG1 EWSR1 ZWINT MAGEA6 RIBC1 EIF2AK2 RNF14 TECPR2 LRIT2 CCHCR1 FMO4 INKA2 ANGPT1 RPRD2 UGCG RTL8C LCE6A PTN FMNL2 FSD2 DMTN WDPCP PSAP MARVELD3 OR6C76 PIK3C3 SLC45A3 HELB SLC10A7 KDM2A RNF26 RRN3 NAP1L2 PGPEP1L TUBA1A MFSD11 POSTN UNC80 PRAMEF6 OXSM IDH2 TAAR5 PKIG C19orf38 MFN1 TADA1 NIPSNAP1 BNIPL CD68 DLG1 MRPL20 ATP5F1B CKS1B STYXL1 CCDC59 RUFY3 PIAS1 CTSS RDH5 BAK1 MAJIN TACO1 OR13D1 NUP62CL MEIS1 CLEC1B OR52K2 MMS22L CD47 RHOT1 DLG5 ARID2 VCX2 BCL7C BICDL1 OR7G3 ODAD4 PRC1 SOS1 MTERF2 OBP2B LACRT MON1A OLFM2 IL9R ITGAE VOPP1 FZR1 SCAP TMEM128 FRMD4A GSTA4 RAX KLHL38 SMARCA1 PNPLA3 GRIP1 WDR7 BBLN ZNF875 VANGL2 ZMYM3 MOB3A KAT2A ERICH6B CDKL4 IFNA16 HSD17B7 EXOC3L1 CACNA1S SLC39A10 LARP6 TOMM20L ATP6V0D2 RFX4 SLC9A2 RIT2 TAF10 C19orf84 ILF2 ENPEP CFH SPATA46 HERC6 SEC11C ELAVL1 SLC35G5 MBP FKBP4 TMEM38A TNIK RAD50 CLDN25 PCSK6 SPTBN4 PDE4B MTF1 CCNY CASTOR2 SEMA6A TKTL1 OPA3 EBF4 S100A3 MAP3K8 SLFN11 ID3 COLEC10 ZNF74 FMN1 PLEKHA8 XDH OLIG1 EFNB1 SLC24A1 CLEC14A EXOC3L2 ZNF320 SCAF11 IRS2 IFT74 TRAM2 RAB31 CD1C AACS SIK3 MICA PLEKHA2 HMCN2 DRC4 IQCF3 LRIG1 S100A10 DHX58 CFAP44 TBC1D30 USP27X CLASP2 LYZ NECTIN1 LMBR1 PRAMEF25 PUDP NT5M ZYX PSMA3 TOP1MT ADAM22 GCC2 PEDS1-UBE2V1 PPIC OR13C8 USP12 GSDMD PSMC6 TRMT6 STRC CBR3 GRIK5 COL4A4 GBA2 IL33R OR3A2 ARL3 MEIG1 ZPBP2 DNAJB2 ABRACL ULBP1 SUZ12 GOLGA6A CD1B SEMA5B VAV3 PRPF6 VPS37B ARHGEF26 SARAF SMAD7 UFSP1 ZNF527 STEAP1B SHF GATAD2B HTRA1 DRICH1 GOLGA6L10 CCDC82 NUTM2B NOLC1 POTEA ZCCHC24 PIK3R6 KRTAP27-1 TNRC6C NR5A2 CARD6 FIGNL1 REV1 PPP2R3C C3orf52 UBE2I ANKLE1 USO1 KIF14 SMIM22 GFM2 TNIP2 ATOH1 CNP PHKA2 USP39 ACP6 DNASE1L1 FADS2 ABHD2 ZNF790 KRI1 DMAP1 ADCK5 AKT1 FJX1 MPZ ZNF248 IFRD2 KATNIP EGR1 VSTM5 ALDH6A1 HOXA7 CLEC4E CTDNEP1 REPS2 SLC7A1 ZSCAN2 ZNF367 RERG POGLUT1 TSTD3P FAM13B SLC35B1 ZC3H7B ATP13A1 KCTD2 C2orf76 TNFAIP2 CLK3 SLC26A5 C1orf74 ZNF157 OBP2A INTS13 TP53INP1 NDUFS4 PPARGC1A TRIM64C DUSP9 TSLIG3A DHPS PLEKHB1 OR52E6 GFRA1 CFAP221 ATP6V0B KRT7 GSPT2 PLCB4 ACO1 VHLL ETS2 LIN9 RASGRF2 APOA5 SPATA17 BATF3 MRPL24 TULP3 GJB1 FASTKD1 LIFR PBX3 MRGPRX4 API5 LSM8 MS4A18 SCYL1 GID8 TSGA10 BMP15 SETD6 SELENOP DHX57 CLCN6 TDP1 INTS1 FBL BMP1 OBSL1 FOXL1 CPO KRT8 TKTL2 ADAMTS14 ZDHHC24 VASP DDX11 CUX2 SUMF1 CFAP161 CHCHD2 TRAPPC6B ZNF738 CRYAB SYAP1 SLC25A19 MTMR8 DBX2 DTNA ZNF501 C5orf58 CTTNBP2 FA2H TUBB4A GRHL1 USP11 RCAN2 SHLD1 STK39 CCDC112 MYO5B POU2F1 NPIPB3 PAX6 LYVE1 UNC13A CENPE DDX10 NDUFAF5 ARL16 FCN1 TP53I11 COL6A2 GPR141 CRLF3 THSD4 ZHX1-C8orf76 AK1 SAR1B APOD SERPINA9 MED11 DEFB116 HEPACAM NLK OR4C16 OR5M3 POGZ TCAF2 PTRH1 MCM4 TEKTIP1 LRRC2 SYNJ1 TIMM10 C1QTNF2 TEX2 TRA2A HIPK2 UBE2L6 NUDT17 ZNF556 RNF5 DAP MRPS7 ZMYND15 HYOU1 ABRA GALNTL6 PRG3 NUTM1 RNF130 CA1 OR1L6 ADGRL3 PLA2G12B PPP4R3B SART1 DAP3 TRUB1 IFT38 TNKS2 PLAAT4 HOXB7 ESD DCAF8L1 STX8 VPS28 GEMIN8 DPEP1 ENTREP3 MAML1 TFPI TREM1 OR52I1 TMEM101 LGR5 USP21 MATK TAF1L APCS PVALB ASB8 S100B OR1C1 RBM11 STPG1 ADORA1 ZNF382 DNAAF10 LONRF2 RPS18 GLDN H2BC18 TCF7L1 C1QL3 CYB5D2 TPMT STAC CDNF YTHDF1 TAS2R14 ZNF222 SLC10A1 RBPJ EIF2AK4 MATCAP1 RPP30 TK2 MTA3 PCCA MAP4K2 CCDC85A PLPP3 PEX11G POLK CNNM4 IFNL3 ZNF677 NWD1 MIOX KIRREL3 RBMS3 BTNL2 GLIS3 RGS12 MAPKAPK3 EGF ZFAND1 UBE2Z PRODH2 DET1 RETNLB ZNF814 KRTAP4-9 PMFBP1 FER1L6 HINT1 AMMECR1 EPCAM ZNF793 LRRC8A COLEC11 PER2 BACH2 TMPRSS2 WNT16 IL10RA TBL1X CAP2 GLRA3 CBY1 RTP2 PCDH8 SCAMP1 IER5 BCL2L14 ELMOD3 PPIP5K1 OXLD1 SELE NPHS2 SH3D19 GSTA1 PRRG2 PREX1 MAP1LC3B2 MAG RETSAT CCDC159 TTC31 CYP2J2 LTBP2 SNAPC5 CEND1 NCKAP1L TRABD2B RUFY2 CBX4 ZHX2 SV2C ERMARD BFSP1 SORBS3 PGLYRP1 ENKD1 RERE HP1BP3 QKI CLDN15 MYCBPAP DSCAM BCL10 TMEM64 PTPN9 NMT2 TAAR9 NUCB2 LDHA SAT2 ENOX1 YEATS4 SYNE4 PITPNA GALNT10 TSLIG1 TNFSF8 TSPAN10 FST TMEM98 WDR93 RBM5 ARHGAP21 LOC102724197 ZNF785 MED29 SDHAF1 AKAP9 AOC2 ZNF705G MAU2 CXCL10 RBM8A KPNA1 ZNF791 SELP MC5R SPIRE2 ZDHHC3 RNASEH2C TARS3 UEVLD RICTOR CNPY3 RRS1 BANK1 TRIM49 ZNF615 KRT38 RPS25 RHOA TRIM71 VKORC1L1 CIB4 RAD52 GSTA5 IL37 ZNHIT1 CSMD1 UBXN11 TMEM154 PLXDC2 PYY CHTF8 CCDC85C SFTPD CDAN1 DCTN6 BEST2 ZNF345 PFKL PSCA MORN1 BHMT PDPN FNDC5 ECPAS BUB1B CUEDC1 NCAM2 SLC39A5 PXDNL NADK2 AP1M1 ZSCAN5A PRAMEF8 AP1G2 C6orf58 TM4SF19 TMEM52 KAZALD1 NKRF GZF1 ZNF573 SAMSN1 HTR3B DIAPH1 SLC6A11 HNRNPCL4 CTCF KLHL18 CYP21A2 PDK2 TMEM236 S100A2 FNDC9 KIF3A TBC1D21 COG5 SHPRH OR2F2 GPR137 POU3F3 ATXN2 MTX2 AIMP1 ELOVL2 TTL CFAP144 RFC2 NOB1 C1orf122 SPMIP2 DNAAF6 ZNF627 MEOX1 ZNF277 RTP3 STX4 SEC24D MAPRE2 P2RY4 PDHB TGM4 HSCB NXT1 TP53I3 FGF5 ZNF35 CYP4B1 CPLX4 SH2D1A HSP90AB1 PEBP1 JAZF1 SBK1 LTAP1 DGKD HARS2 CLP1 PPP1CB PCNX2 ZBED11 RPS6KA3 ALMS1 PRPS1 SECISBP2 PAIP2 FEZ1 HDC USF1 TMEM40 TCHH APOBEC2 SLITRK6 GHITM ARHGEF10 M1AP CCDC42 UBR7 CIMAP3 MSH4 CPLX2 ASPA PLD1 FBN1 DCUN1D4 KRTAP19-2 ARHGEF12 HS6ST2 BPTF PARVA DLGAP5 DMC1 ROPN1B AKT3 ANP32E ODAD1 PTPRJ TMEM167A GPAM RGR UGGT2 ACADL CACNA1A GIPC3 OAZ1 FBXO30 SEC63 ST20-MTHFS CHORDC1 PCMTD1 LAMA2 LYZL6 SURF4 CRABP2 DHX38 LDHC CDO1 MGST1 NLRP10 ZNF799 TBC1D5 LRRC46 MRAP2 TIMM23 JRK NUCB1 ACKR3 RTN4R ZNF513 SFPQ GPR180 SLC10A5 HMOX2 MTX3 S1PR5 P4HTM OR5AR1 SLC38A3 RPS24 COL23A1 ACAP2 UCP1 CFAP96 APOBEC1 EFCAB12 INTS12 LYPD5 NTAQ1 STOML2 ZBTB21 MMEL1 PIF1 ADAM9 GMFB AMHR2 MAP7D2 SDC3 ZRANB2 ELMO1 KHK ZFPM2 XRCC5 M6PR MEIS3 PALMD TOR1AIP2 MTFMT OR2T29 S100P MAGEB3 HELZ CNGA4 RPS6KB1 FANCC SDR42E1 GALNT1 TIMCC MMP26 CLDN6 FHAD1 PGGHG THSD7B ALKBH2 PPIL1 TIGD5 HERC2 HTR2C PTPN2 CD3E LSG1 ZFP42 SLC38A10 PLD5 PROM1 TXNDC9 NLRP12 PHF11 HMGXB3 KRT25 TRAPPC1 TTLL10 ZNF740 TMED8 ERICH1 RMND1 TTC28 OR4K13 TNNC2 IL36B FBXL18 SPMIP4 DPY19L3 SGPP2 NBPF4 MEAK7 PNMA2 GOSR2 HNRNPUL2 GOLGA2 MRPL34 STX3 NME8 FAM199X OR2AG1 PCYT1A DMD RPRD1B VAMP7 CHST15 SUCLG2 SETD3 OR2AE1 PDE8A B4GALT1 TBC1D32 TRABD2A PTGFRN CLOCK ZFHX2 POC1A TANC1 CES4A NEDD1 C15orf62 EPM2A OGA HPCAL1 MGST3 RUFY1 CIPC PRAMEF13 RASSF6 DHCR24 CLDN24 PCARE PYGO1 OR8G5 PXDN GPR157 STAC3 KLF4 SHISA3 KIF5C ZBTB5 NCAM1 THAP10 LGALS12 TAF2 SLITRK5 TFAM ERAL1 DIO2 TEKT4 PRSS21 CLDN8 CETN2 CXCL6 PPP1R7 ZMIZ1 CPPED1 HES6 PLXNB3 MIA2 CPSF7 H3-3B SLC19A1 AGA AQP11 ABCC11 CTDP1 WNT3 CCZ1B AUP1 DEFB109B ZNF565 FASTKD2 QSER1 DNAJC17 MRPL27 GPER1 SMYD4 ETFRF1 VAT1 TOB1 FHIP2B MORN3 CNTROB CBFA2T2 EMC3 SHC4 TRIM36 PHC1 TIGD3 EIF2A GNB5 CPQ NRXN3 SIRT4 TRIM24 B4GALT3 MUC3A MACC1 SPTAN1 CCDC188 MARVELD2 KIF11 GGCX EHMT1 MARCO SPTLC3 TMCC1 B3GAT1 RNMT OR7A5 USP24 DYNC1LI1 CENATAC VPS37A ZFR HCFC1 SMYD3 PSME3 TKT ICMT NDUFA10 PRPF38B PRKAB1 TET1 ATG16L2 LEFTY1 TLCD5 TGM7 CCDC86 KPNA3 KDM4C PAK1 PEDS1 TDRKH ZNF708 RAG1 ALG9 ABCB5 C15orf40 PACSIN3 NWD2 SIPA1 ZP3 RNF19A ARID1A ANAPC10 SELENOS KRT19 LRRC18 ZNF426 MELTF CC2D1A WDR77 SLC22A17 DEGS2 DDAH1 SHISA4 ARC TOX3 DNTT TAB2 FADS3 PAH MROH2A KRT80 TSEN54 PRDM6 SHTN1 HERC3 CEBPD GALC FUT1 PRR27 FFAR3 ZNF699 NSUN3 NT5C2 DNAH11 CTDSPL SLC14A1 RAPGEF5 DQX1 XKR9 SLC39A7 RNF38 TSBP1 MLLT3 SPANXA1 CRACD MFSD1 OR1N2 ADH7 NOP16 UQCRB KCNK10 BLTP2 ADGRG5 VPS11 CEP152 KIF2C CEBPZ SETSIP TCHHL1 PPY C1QA TMEM97 ZDBF2 IARS1 ASZ1 DEPDC5 PALS1 AMTN DPYSL2 COQ8B CFAP69 USP26 UBAC1 C19orf47 LGMN SYNJ2 ZNF253 MAGEB2 CDC23 BPIFB2 BHLHA9 SMAD4 ZNF136 ANXA6 CAPN13 LCN8 STAT5A SPAG9 C1orf216 PPP4R3A VRTN TNNT2 AGO2 TRMT1 USP2 MAN1A2 ACAA1 ZNF592 REG1A APOL3 LCA5L KLK6 UGT2B11 KRT85 CLSTN1 P2RX5 PEX7 WIPI2 ACADSB CAV2 OR5T3 SLC16A12 PRPF18 BYSL PARD6A CRLF1 ZNF835 ARHGEF19 TMEM184B HSPA12B KRIT1 ITPRIPL1 EBAG9 MRNIP GPR22 BCKDHA BRPF3 ZBTB45 NPLOC4 ZNF205 HNRNPUL1 ARHGEF15 ATP5IF1 DIMT1 RAB21 KHDRBS3 PIK3R1 MMP1 CORO1A REXO4 MB LPL APLP1 SETBP1 CD200R1L BABAM1 ODF1 SH3BGRL3 ADAMTS1 PURA COMMD5 ICAM2 ACTR10 STRN TCTN2 MORN2 PRKG1 PSD3 ADAMTS13 SUN2 NSF PSMB8 NPM2 SUPT16H CKB DUOX1 SPAG17 CETP SLC16A7 MOBP IL1R2 HS6ST3 ZC3H12B PPM1M KLC1 TGM5 SS18 SIGLEC9 YIPF5 SRSF10 XPO7 TOR1B MYO9A FAM124A PPP1R9B CALHM5 SMARCC2 IL17RB DDX56 SLC35B3 FAU ATL3 PTGDS HMBS CEMP1 TOPBP1 ANXA3 SGPL1 AQP12B PDC MRPS14 ZCCHC12 RNF182 RIMOC1 ROCK2 SORBS2 CHST8 KDELR2 LCE1B NUCKS1 PADI1 TXNRD1 HGSNAT ARMH3 PEX5 TXNRD2 LHPP GTF3C1 SMIM21 ASNS GPBP1 TIMM8B TCF4 TRIM2 DPM2 MARF1 SAG NOD2 PEX5L PAPPA KRT13 VSIG8 MTA1 FGD3 GPD1L SACS MAP3K3 CYP2E1 VEGFD ZPBP GDPD1 RBSN ACTL7A NCOR1 AKR1C8

Column: 12975_2022_1038_MOESM5_ESM.xlsx-E_cell_PSD_vs_PSND-Unnamed_6
Caption: PSD vs PSND for each cell type were tabulated (Fig. 1G and Supplementary Table **4**)  Supplementary file5 (XLSX 778 kb) Supplementary Table 4_ Full microarray DEG list
Genes (554): B3GNT2 HMBOX1 ATP6V1E1 APBB2 EPB41L4B CHD5 DHCR7 ISYNA1 LRRC73 MFAP3L GREM1 SOCS4 OR8H1 DDHD1 HDAC8 KYNU CCNA2 CFAP43 VKORC1L1 SORBS1 TAOK3 PAPOLA RELCH STXBP3 C5orf58 ZDHHC23 SLC48A1 HES6 RUFY1 MT1HL1 GIP NMUR1 SLC45A4 ENTPD8 SAMD3 DZANK1 LY6E MLF1 MON2 USO1 PTPN21 TCF24 FHL5 SS18L1 MFF DNAJB13 CMTM4 LRRC14 BARHL2 ATM ICMT VHLL ILF2 MLLT1 TSPO ANTXR1 IQCF3 TRAM2 PLEKHA3 C1QTNF2 ST14 ZXDC ANKDD1B GALNT10 ZNF280D MTRF1L ZBTB10 DUSP18 S1PR2 TFAP4 PDE4A ZFHX2 HEPN1 HEG1 UBE2E3 MRPL1 ACAA2 SOCS2 AP4B1 CAV1 FRRS1L RAB39B LZIC KIAA1143 DEAF1 ARID5A ALMS1 SERTAD4 CLEC11A TBC1D21 OR2V2 USP12 IER3 ZNF852 BTBD16 NXN RRN3 PIK3C2B ELAVL1 PPP1R13B KY NUCB1 ORMDL2 NPHP4 EPB41L4A SNAPC5 M1AP CXXC5 STIL RAP2C MFSD12 PRR23A PER2 NOL4L TSSK3 TNKS2 SLC25A10 KPNA3 CTDSP2 SLC4A1AP DLGAP5 ANKRD62 SRGN SIPA1 GSE1 NPR2 BMP1 TNFRSF8 GTF3C6 RASA1 TSTD3P PDE4D RFWD3 NCOA1 TTR FN1 SREBF1 KPNB1 PGBD5 KBTBD11 ANKUB1 GPAM UCP1 LCE3C OR5AS1 SENP2 XDH LACTB MRPL50 OR2K2 CEP152 MGST1 STK39 PATE4 SPATA20 HYPK SEC61G CFAP161 ZNF785 TRAPPC2 PIGX TEKT1 TUBGCP4 SLC35A5 AKT3 NOL6 SVBP HNRNPLL RNF148 FCHO1 HTR1F USP17L17 PRP4K RNF182 TPD52 PYY ST18 CEP55 IFT122 C19orf44 SHISA4 YIPF4 DUX5 ARV1 LIN7A CHSY1 ACOX1 FABP6 TMEM60 GALNT1 PPP1R3C VPS39 SARAF RASD2 RIC1 SNTB2 PPP2R5C GPBP1 GASK1B PDHX FASTKD1 PPP1R17 ZNF197 RPS3A PHKG2 LRIT2 FCGR1A BOLA1 C1orf21 GNPAT STXBP1 CTCF TSNAX SESN3 PPP1R7 GPR26 ESRRB WDR1 VPS37A PEX11B COL24A1 UBE3B CDHR3 C1orf185 PBRM1 PCBD1 H3C15 OLFM2 SPAAR ABHD2 CHST15 TRPV2 SIRT2 JOSD1 LRRN2 DNAJC7 DGKD CCL23 DLG1 CBLL2 DQX1 KRTAP19-4 TKT RBPMS PLEKHH3 GMNN TRABD2B C6orf118 PORCN SLC39A13 VTCN1 VEGFD PRR11 ANGPT2 FEZF1 VSTM4 OBSL1 ZFP1 STX3 KISS1R MAP1S GALNTL5 GUCY2C MARK1 CASTOR2 OIT3 PHC1 LPA GLI4 NPRL3 H2AC12 LEFTY1 RALGPS2 XPOT RSPRY1 YPEL1 PTCH2 BPI PCID2 TWF1 SEMA5B ACBD5 CUX2 PAQR5 DRAM2 TMEM47 HOMEZ WDR81 ING2 ANKRD60 ZMIZ1 ANXA3 CHFR URI1 SMYD4 RRS1 TRIL KRT13 PLPPR1 STAT6 LRIF1 NCBP2L CLCN4 CBY1 TMEM232 MORC2 ADCY5 LRRC41 SS18 TFAM ZNF680 PRAMEF9 TATDN3 GLIS3 PRAMEF5 CD207 COL18A1 F2RL1 ATP2B2 RCVRN ZNF610 SHISAL2A DHX38 MCAT HERPUD2 LMTK2 SLC30A6 PCNX2 SASS6 ENPEP NFKB2 ZMYND8 CALM1 WWC3 NDUFA10 SIRAL2 SLC35B1 FBH1 PRR13 HAND2 INPP5D TAAR1 ZNF549 BRIX1 TRIM54 OR8A1 CYLD SLC7A6 CACNA1A ZDBF2 DNAJB9 OR56B4 UBE2Z HRCT1 PPME1 MYO3B NDFIP1 LRP6 UNC5B ZNF609 TNFRSF10D ZFP42 CLIP4 CNMD CLEC14A PUDP ZDHHC11 TLNRD1 ESRRG CNDP1 IMPDH1 CTBP1 CHSY3 DNTT RNF212 TM2D3 SLC9D1 MOB3A DCST2 CDNF SNRNP200 FNIP2 LRRC10 TAFA4 BRK1 FAM76B TFAP2D ZNF404 STOML2 EFCAB14 MANSC1 FOSL1 NOL8 PICK1 NCF4 IL3 RTP3 CLCA4 POPDC2 MTX3 PTCD2 PSPN SIGIRR ATG16L1 ZNF513 UBE3D FRMD7 CXCL6 SEMA3A ANKRD16 POLR2G EPCAM RBPJL DDX23 TNIP1 CITED2 CYP3A4 LDLRAD3 PTGES ALG8 ZPBP2 OTP AHCTF1 CELF5 SLC17A7 BCL2L11 DCTN5 DHX34 ARMCX2 CLTRN GOLGA2 ARPC4 CFL1 DLX1 NOB1 H3C13 PLCB4 CD40 VPS11 LRIG1 PHKA1 RAB5C PSMB5 ZNF526 CLK3 APOC1 TMEM167A ETS2 ADGRL3 FUT9 RALY ZNF528 AKNA PAPLN SLC10A1 IARS1 ELOA CTSB C9orf72 ANKRD33 COX7B ZFP2 CBLL1 CHRM2 NR3C2 NOL11 HNRNPH3 BMP15 EHMT1 SLC16A8 PMFBP1 OR4D1 DACT1 ADCYAP1 TAAR5 RNF217 KRTAP5-5 SART1 DES HSH2D DRICH1 CSF1 MYBBP1A CCDC191 HTN1 THAP11 PROM1 DOLK HOXB7 ARHGEF15 MAMDC4 CCR1 KMT5A SLIT3 APOBEC2 CCZ1B GLYR1 MSL1 BMP3 KIF11 OXCT1 BMP2K DUSP15 RHOC DCLRE1A JCAD SNED1 OR1N2 HLTF PLXNB3 ZNF423 LDHB COA8 ZCCHC24 DNAJC28 TSHR DISP2 TICRR IL23R MAP1LC3B2 OR10A6 TMEM109 FHL1 SPANXB1 SMAP2 STXBP5 LRP5 KLF4 TMEM89 CHIC1 PDE4B ANKRD36C ZNF502 C14orf93 PIERCE2 BOD1L1 ACAP2 SULT4A1 KAT7 OR4C16 ARHGAP11B MRPL22 CAMK2N1 VCPIP1 CAPG DR1 WDR45B NWD1 ANXA2R H2BC21 MAPK8IP2 TRIM37 MX2 CDIPT
